Paper: PMC7176170
Gene lists read by software from the paper's tables and supplementary files (Rummagene). Names were converted to human gene symbols, whatever the organism studied; row order is not kept.

Column: 978-1-60327-229-2_Chapter_15.nxml--Monomer_protein_common_alias
Caption: Table **1**  Monomeric amino acid transporters and transport systems in epithelial membranes. Transporters are grouped by SLC (solute carrier) gene families [1], utilizing Human Genome Organization (HUGO) Nomenclature Committee classifications [14]. Functional transport systems are named using the Christensen naming plan [15]. Expression and localization derived from the Swedish Human Proteome Resource [69]. There is evidence for some SLC6 family members to form oligomers/homodimers [12, 13] in nonepithelial membranes, but this has not been established for epithelial cellsSLC1A1SLC1A2SLC1A4SLC1A5SLC1A7SLC6A4SLC6A6SLC6A8SLC6A9SLC6A13SLC6A14SLC6A18SLC6A19SLC6A20SLC7A1SLC15A1SLC15A2SLC15A4SLC16A10SLC22A5SLC36A1SLC36A2SLC38A1SLC38A2SLC38A3SLC38A4SLC38A5SLC43A1SLC43A2
Genes (19): SIT1, SLC6A4, SLC38A1, SLC36A2, SLC38A2, SLC15A2, SLC1A4, SLC15A1, SLC6A6, SLC38A5, SLC38A4, SLC1A2, SLC22A5, SLC1A7, SLC1A1, SLC43A2, SLC43A1, SLC6A8, SLC15A4

Column: 978-1-60327-229-2_Chapter_15.nxml--Gene
Genes (29): SLC1A2, SLC15A1, SLC6A8, SLC6A4, SLC6A18, SLC6A19, SLC22A5, SLC15A4, SLC1A7, SLC6A6, SLC6A20, SLC36A2, SLC43A2, SLC1A4, SLC38A5, SLC43A1, SLC6A9, SLC15A2, SLC38A4, SLC1A5, SLC36A1, SLC38A1, SLC6A14, SLC1A1, SLC7A1, SLC6A13, SLC38A3, SLC16A10, SLC38A2
